Paper: PMC5390115 (part 14 of 38)
Source: Rummagene, which extracts columns of genes from supplementary tables. Genes are given as human symbols even where the study used another organism, and not in the table's order.

Column: mmc4.xlsx-DE_Lists-Unnamed_23
Genes (870): A2ML1, AASS, ACAP1, ACOXL, ACSM3, ACTA1, ACTN3, ADAMTS19, ADAMTS20, ADAMTS8, ADCY2, ADCY5, ADCY8, ADD2, ADGRB1, ADGRG2, ADGRG5, ADGRV1, ADRA2B, ADRA2C, AFP, AIF1, AIF1L, ALOX5, ALPL, ANK3, ANKEF1, ANKRD18A, ANKRD18B, ANKRD24, ANKRD34B, ANOS1, AP1M2, APOC1, ARAP2, ARFGEF3, ARHGAP8, ARHGEF19, ARNT2, ART5, ASNS, ASPNAT, ASRGL1, ASS1, ASTN1, ATCAY, ATIC, ATP1A3, ATP5MF-PTCD1, AUNIP, AURKB, B3GALT1, B3GALT5, B3GAT1, B3GNT7, B4GALNT3, B4GALNT4, BAIAP2L1, BARX1, BCAM, BDH1, BEND4, BEST2, BEX1, BEX2, BEX5, BICDL1, BICDL2, BRI3BP, BSPRY, BST2, BTBD17, BUB1, BUB1B, C10orf105, C1orf116, C1orf226, C1orf94, C8orf44-SGK3, CA14, CA7, CA8, CACNA2D2, CACNG4, CACNG7, CADM3, CALB1, CALB2, CALCR, CALN1, CAMKV, CAMSAP3, CAPN13, CAPN6, CARD11, CARMIL1, CARMIL2, CARMIL3, CBLC, CBS, CCDC136, CCDC138, CCDC141, CCDC88B, CCKBR, CCNB1, CCNB1IP1, CCNB2, CCNE1, CD177, CD24, CD74, CDC20, CDC25A, CDC50B, CDC6, CDCA2, CDCA5, CDCA7L, CDH1, CDH3, CDHR1, CDK18, CDS1, CDT1, CECR2, CELF5, CELSR1, CENPH, CENPU, CENPV, CERS4, CFAP95, CGN, CHAC2, CHAF1A, CHCHD6, CHEK2, CHGA, CHRDL1, CHRNA4, CHRNA9, CHRNB2, CHST13, CHST4, CHST8, CHST9, CKB, CKMT1A, CKMT1B, CKS1B, CLC, CLDN10, CLDN19, CLDN3, CLDN4, CLDN6, CNKSR1, CNKSR2, CNMD, CNTN1, CNTN2, CNTNAP2, COBL, COL23A1, COL26A1, COL2A1, COL9A1, COL9A3, CORO2A, CPNE9, CPVL, CR2, CRABP1, CRB2, CRB3, CRIP3, CRIPTO, CRLF1, CRYBG2, CRYGD, CRYM, CSF2RA, CSPG5, CTCFL, CTH, CTNNA2, CTNND2, CTSH, CTSV, CUX2, CUZD1, CXADR, CYP26A1, CYP2S1, DAB1, DACT2, DCAF12L1, DCX, DDX25, DENND1C, DEPDC1B, DGKK, DHCR24, DHRS11, DIRAS1, DLG2, DLGAP1, DLGAP3, DLGAP5, DLL3, DMKN, DNA2, DNAAF4, DNMT3B, DOCK2, DPEP3, DPH6, DPP10, DPP6, DPPA2, DPPA4, DPYSL5, DRAXIN, DSCC1, DSG2, DTL, DTNB, DTX1, E2F2, E2F8, ECEL1, ECRG4, EDARADD, EDNRB, EEF1A2, ELAVL2, EMILIN3, EMX1, ENHO, ENPP5, EPB41L4B, EPCAM, EPHA1, EPHA8, EPHX2, EPHX3, EPN3, EPPK1, ERBB2, ERBB3, ERCC6L, ERVMER34-1, ESPN, ESRP1, ESRP2, ESYT3, ETNK2, EXOSC5, F13A1, FAAH2, FABP6, FABP7, FAM110C, FAM117A, FAM124A, FAM156B, FAM169A, FAM241B, FANCD2, FAT3, FBL, FBN3, FBP1, FBXL16, FBXO2, FBXO41, FCRL5, FERMT1, FGF13, FGF19, FGFBP3, FGFR2, FGFR3, FGFR4, FHDC1, FHIP1A, FOXA3, FOXD3, FOXH1, FOXJ1, FRAS1, FREM2, FXYD7, FZD5, FZD7, GABRA1, GABRA5, GABRB3, GABRP, GABRQ, GAL, GAL3ST1, GAL3ST3, GALNT12, GALNT17, GARIN5A, GASK1A, GATM, GCAT, GCHFR, GCK, GDAP1L1, GDF3, GDPD2, GINS1, GINS2, GLB1L2, GLB1L3, GLDC, GLS2, GLT1D1, GLYATL1, GNAO1, GNAZ, GNG4, GOLGA6A, GOLGA6B, GOLT1A, GPC3, GPC4, GPM6A, GPR160, GPR176, GPR19, GPR27, GPR63, GPRIN2, GPT2, GPX3, GRB14, GRB7, GRHL2, GRID2, GRIK3, GRIK5, GRIP1, GRK3, GRM3, GRM4, GRPR, GRTP1, GYG2, H2BC9, H4C12, HAPLN4, HAS3, HASPIN, HCN4, HELLS, HERC5, HES3, HES6, HESX1, HHLA2, HLA-DOA, HLA-DRA, HLA-DRB1, HMGA1, HMGB2, HMX2, HOMER2, HOOK1, HPCAL4, HPDL, HPN, HRH2, HRH3, HS3ST2, HS3ST4, HTR1A, HTR3A, HYDIN, IDO1, IFI30, IGDCC3, IGFBPL1, IGLON5, IGSF1, IGSF21, IGSF9, IGSF9B, IL17RD, IL34, IMPA2, INAVA, INHBE, INPP5J, IQGAP2, IRS4, IRX2, ITIH5, ITLN2, JADE1, JAKMIP2, JARID2, JMJD7-PLA2G4B, JPH3, JPH4, KAT7, KBTBD8, KCNG3, KCNH2, KCNK12, KCNK5, KCNQ2, KCNS1, KCTD14, KDF1, KIF1A, KIF21A, KIF5A, KIF5C, KIRREL2, KLF15, KLHDC7A, KLHL13, KLK8, KLKB1, KLRG2, KNDC1, KREMEN2, KRT19, KRT8, KRTCAP3, L1TD1, LAD1, LARGE2, LCK, LCTL, LEFTY1, LEFTY2, LGI2, LHFPL4, LIN28A, LIN28B, LITAF, LMO3, LMTK3, LPAR3, LRAT, LRFN2, LRP2, LRP8, LRRN1, LRRN2, LRRTM4, LSR, LY75-CD302, M1AP, MACC1, MAD2L1, MAD2L2, MAGEA4, MAL2, MANEAL, MAOB, MAP7, MAPK4, MARVELD2, MARVELD3, MAT1A, MATK, MATN4, MCM10, MCM2, MCM3, MCM5, MCRIP2, MED12L, MEST, MFSD2A, MGST1, MND1, MOB3B, MPP2, MSH2, MSI1, MT1X, MTHFD1, MX2, MYBL2, MYBPC2, MYCN, MYH14, MYH2, MYO3A, NALF2, NANOG, NAP1L2, NAP1L3, NAT10, NCAN, NDUFC2-KCTD14, NEBL, NEFL, NELL2, NFASC, NHSL3, NIPSNAP1, NKAIN1, NKAIN4, NKX1-2, NLGN1, NLGN4X, NLRP2, NME1-NME2, NMRK2, NMU, NODAL, NOS1AP, NPM3, NPY1R, NQO2, NR6A1, NRXN1, NRXN2, NSG1, NSUN7, NT5M, NTRK3, NTS, NUDT10, NUP210, OCLN, OGDHL, OIP5, OLFM1, ORC1, OTX2, OVOL1, OVOL2, PACSIN1, PADI3, PAH, PAIP2B, PAK1, PAK6, PALM3, PAQR9, PARP1, PASK, PATJ, PCDH11X, PCDHAC1, PCK2, PCOLCE2, PCSK9, PCYT1B, PDCD2L, PDPN, PDZD4, PGBD5, PHC1, PHF21B, PHGDH, PHOSPHO2-KLHL23, PIF1, PIK3AP1, PIM2, PIMREG, PIP5K1B, PIPOX, PIWIL2, PKP2, PKP3, PLA2G3, PLAAT3, PLCH1, PLEKHA7, PLEKHG4B, PLEKHG6, PLP1, PLPPR3, PLS1, PMEL, PNMA3, PNMA8A, PNPLA5, POC1A, POC1B-GALNT4, PODXL2, POLR3G, POU3F1, POU5F1, PPL, PPM1E, PPM1J, PPM1N, PPP1R17, PPP1R1A, PPP1R1B, PPP2R2B, PRDM14, PRELP, PRIM1, PRIMA1, PRKCB, PRKCG, PRKCQ, PRKCZ, PRODH, PROM1, PRR15, PRSS16, PRSS8, PSAT1, PTPN5, PTPRZ1, PTTG1, PYGM, RAB11FIP1, RAB11FIP4, RAB17, RAB25, RAB34, RAB39A, RAB39B, RAP1GAP, RAP1GAP2, RARRES2, RASAL1, RASGEF1A, RASL10B, RASL11B, RBFOX3, RBM47, RBPJL, RBPMS2, RCOR2, REM2, RFC3, RFLNA, RGL3, RGMA, RHBDL3, RHPN2, RIC3, RIDA, RIMKLA, RIMS2, RIMS3, RIMS4, RIPK4, RIPOR2, RMI2, RND2, RNF103-CHMP3, RNF175, RORB, RPA3, RPRM, RSPO4, RTKN2, RTN4R, RTP1, RUBCNL, RYR1, RYR2, SACK1D, SACK1F, SACK1H, SALL2, SALL3, SALL4, SAPCD2, SBK1, SCAND3, SCD, SCG3, SCGB3A2, SCN4A, SCN5A, SCNN1A, SCUBE1, SDK2, SEC14L5, SELENOV, SEMA4D, SEMG1, SEPHS1, SEZ6, SFMBT1, SFN, SFRP2, SFTPB, SH2D3A, SH2D5, SH3GL3, SHANK2, SHISA3, SHISA6, SHISAL1, SHISAL2B, SHMT1, SIT1, SKA3, SLAIN1, SLC13A3, SLC16A1, SLC16A10, SLC16A9, SLC1A6, SLC24A2, SLC27A2, SLC27A6, SLC30A2, SLC30A3, SLC34A2, SLC38A4, SLC52A3, SLC6A9, SLC7A3, SLC7A5, SLC7A8, SLC8A2, SLITRK1, SLITRK3, SMIM24, SMO, SMOC2, SMPDL3B, SNRPN, SNURF, SNX10, SORL1, SOX15, SOX2, SOX3, SP8, SPIB, SPIN2A, SPINT1, SPINT2, SPMIP5, SPSB4, SPTBN2, SPTSSB, SSC4D, ST14, ST8SIA3, STEAP2, STK26, STK33, STOX1, STOX2, STXBP5L, SUSD3, SYK, SYN2, SYN3, SYNDIG1L, SYNE4, SYNGR3, SYT2, SYT4, SYT6, SYT7, SYTL1, TAC3, TAF4B, TAFA4, TAFA5, TAGLN3, TBL1Y, TC2N, TCEAL2, TCERG1L, TCL1B, TEDC2, TENT5B, TERF1, TERT, TESMIN, TET1, TEX15, TFCP2L1, TICRR, TJP3, TKT, TLCD1, TLCD3B, TMEM125, TMEM132B, TMEM151B, TMEM52, TMEM59L, TMEM97, TMPRSS2, TMSB15A, TNFRSF8, TNIK, TNNI3, TNNT1, TOM1L1, TOP1MT, TOX, TOX3, TPD52, TRAP1, TRDN, TRIM36, TRIM54, TRIM6-TRIM34, TRIM71, TRIML2, TRPM3, TSPAN33, TSPOAP1, TSTD1, TTC39A, TTC39C, TTYH1, TUBB2B, TUBB4A, TULP1, UBE2C, UCMA, UCP2, UGT3A1, UGT3A2, UNC13A, UNC5D, UNG, USP44, UTF1, VANGL2, VASH2, VIL1, VRTN, VSNL1, VWC2, VWDE, WDR72, WFDC2, WFIKKN1, WIPF3, WNK2, WWC1, YBX2, ZBTB12, ZBTB8B, ZDHHC22, ZDHHC23, ZFHX2, ZFP42, ZFR2, ZIC2, ZIC3, ZIC5, ZMAT4, ZNF219, ZNF385C, ZNF488, ZNF589, ZNF649, ZNF80, ZNF90, ZP3, ZSCAN10

Column: mmc4.xlsx-DE_Lists-Unnamed_24
Genes (762): A2M, ABCA4, ABCA8, ABLIM3, ACE, ACKR3, ACTA2, ACVRL1, ADAM12, ADAMTS14, ADAMTS2, ADAMTS4, ADAMTS9, ADCY4, ADGRA2, ADGRF5, ADGRG1, ADGRL4, ADORA2A, AFAP1L1, AGFG2, AHNAK, AHNAK2, AHR, AHRR, ANGPT2, ANGPTL4, ANKH, ANPEP, ANTXR2, ANXA1, ANXA2R, APBA1, APLN, APOLD1, AQP1, AREG, ARHGAP18, ARHGAP24, ARHGAP25, ARHGAP29, ARHGAP31, ARHGAP6, ARHGDIB, ARHGEF15, ARHGEF17, ARHGEF28, ARHGEF37, ARID5B, ARSA, ATOSB, ATP10D, ATP2B4, ATXN1, B2M, BAALC, BAHCC1, BCL2, BCL3, BCL6, BCL6B, BDKRB2, BGN, BHLHE40, BIRC3, BMP1, BTBD19, BTG2, C11orf96, C1QTNF5, C1QTNF6, C2CD2L, C2CD4B, CA2, CACNA1C, CACNB3, CALCRL, CALHM5, CAPN2, CARD8, CASP4, CASP7, CAV1, CAV2, CAVIN1, CAVIN2, CAVIN3, CBLN3, CCDC102B, CCDC3, CCDC68, CCDC80, CCDC92, CCDC9B, CCL20, CCN4, CD109, CD248, CD34, CD44, CD93, CD99, CDH11, CDH13, CDH5, CDH6, CDK19, CDKN1A, CDKN2A, CDKN2B, CDYL2, CERCAM, CETP, CFH, CHST1, CLDN11, CLDN5, CLEC11A, CLEC14A, CLEC1A, CLEC2B, CMKLR1, CNRIP1, CNTNAP1, COL12A1, COL13A1, COL15A1, COL16A1, COL1A1, COL1A2, COL3A1, COL4A1, COL4A2, COL5A1, COL5A2, COL5A3, COL6A1, COL6A2, COL6A3, COL7A1, COL8A1, COLEC12, COMMD3, COMMD3-BMI1, COPZ2, CORO2B, COX7A1, COXFA4L2, CPEB2, CPED1, CPM, CPNE5, CPQ, CREG2, CRIP2, CSF2RB, CSF3, CSGALNACT1, CSPG4, CTHRC1, CTIF, CTNND1, CTSB, CTSK, CUBN, CXCL1, CXCL2, CXCL8, CXCR4, CYGB, CYP1A1, DAB2, DCLK2, DCN, DDX60L, DENND3, DENND6B, DEPP1, DIPK2B, DISC1, DLC1, DLL4, DMTN, DNAH1, DOCK10, DOCK6, DOCK9, DRP2, DUSP18, DYNLT3, DYSF, EBF1, ECE1, ECM1, ECSCR, EDN1, EDNRA, EFEMP2, EFNA1, EFNB2, EGFL7, EGFLAM, EGFR, EGLN1, EHD2, ELF4, ELK3, EMCN, EMILIN1, EMP1, EMP3, ENG, ENPEP, EPAS1, EPS8, ERAP2, EREG, ERG, ESAM, ESM1, ETS1, EVA1B, EXOC3L1, EYA4, F2RL2, F2RL3, F3, FAM114A1, FAM124B, FAM219A, FAM241A, FAM43A, FAM89A, FANK1, FAP, FAS, FBN1, FBRS, FCGRT, FCMR, FERMT3, FILIP1L, FKBP9, FLI1, FLT4, FN1, FOSB, FOSL2, FOXC1, FOXC2, FOXD1, FOXF1, FOXF2, FOXL1, FOXP2, FOXS1, FRMD4B, G0S2, GALNT5, GASK1B, GATA2, GATA3, GBP1, GBP2, GBP3, GDF15, GEM, GGT5, GIMAP1, GIMAP1-GIMAP5, GIMAP4, GIMAP6, GIMAP8, GIPC3, GJA4, GLIPR1, GLIS3, GMFG, GNG11, GNG2, GOLGA8A, GPR4, GPR85, GPRC5A, GPRIN3, GRAP, GREM1, GRK5, GUCY1A2, HAPLN1, HBEGF, HCLS1, HECW2, HEG1, HES4, HEY1, HEYL, HGF, HGSNAT, HHEX, HIC1, HIVEP3, HLA-E, HLX, HOPX, HOXB2, HOXB3, HOXB4, HOXB5, HOXB6, HOXB7, HOXB8, HOXB9, HRH1, HSF4, HSPB6, HSPG2, HTRA1, HTRA3, ICAM1, ICAM2, IDUA, IER3, IER5L, IFI16, IFI44, IGF2, IGFBP1, IGFBP3, IGFBP5, IGFBP7, IKBIP, IL11, IL16, IL1B, IL1R1, IL32, IL3RA, IL6, IL6ST, ILDR2, INHBA, IRAG1, ISLR, ITGA1, ITGA10, ITGA11, ITGA2, ITGA5, ITGA8, ITGA9, ITGB3, ITPKB, ITPRID2, ITPRIPL2, JAG2, JAK1, JAK2, JAK3, JCAD, JOSD2, JUN, JUNB, KANK3, KCNA5, KCNE4, KCNF1, KCNJ15, KCNJ2, KCNJ8, KDM6B, KIAA1549L, KIAA1755, KIF19, KIFAP3, KIFC3, KITLG, KL, KLF2, KLF6, KLF9, KLHL6, LAMA4, LAMB1, LAMB3, LAPTM5, LCP2, LDLRAD2, LGALS1, LGALS3, LIF, LIMCH1, LIMS3, LIX1L, LMO2, LOX, LOXL2, LPAR1, LPAR6, LPCAT2, LRATD1, LRRC17, LRRC32, LRRC70, LRRC8C, LTBP2, LUM, LXN, LYL1, LYST, LYVE1, MAFF, MAMLD1, MAN1A1, MAP1A, MAP3K7CL, MAPK11, MAST4, MBNL2, MCAM, ME3, MECOM, MEDAG, MEF2C, MEIS1, MEIS2, MFNG, MFRP, MGLL, MICAL2, MICALL2, MICOS10-NBL1, MLKL, MLLT6, MMP1, MMP14, MMRN2, MOB3A, MRC1, MRC2, MSRB3, MSX1, MT2A, MTSS1, MTUS1, MVP, MXRA5, MYCT1, MYOF, MYZAP, NABP1, NBL1, NBPF10, NBPF14, NDRG1, NEDD4, NEDD9, NFATC2, NFIC, NFIX, NHERF2, NID1, NID2, NLRC3, NLRC5, NLRP1, NNMT, NOS3, NOTCH4, NOX4, NPAS2, NPR3, NR2F1, NR2F2, NR4A2, NR4A3, NRBP2, NRGN, NRP1, NT5E, NTN4, OAF, OAS3, OPTN, OR51E1, OSBPL5, OSMR, P4HA2, P4HA3, PAG1, PALMD, PAMR1, PAPPA, PARP10, PCDH12, PCDH17, PCDHGA12, PCDHGA7, PCDHGB5, PCDHGB6, PCDHGB7, PCDHGC3, PCSK6, PDE3A, PDE4D, PDE7B, PDE8A, PDE8B, PDGFB, PDGFRA, PDGFRB, PEAR1, PECAM1, PGF, PHC2, PHLDA1, PIK3CG, PITPNM2, PKNOX2, PLA2R1, PLAGL1, PLAT, PLAU, PLCL1, PLD1, PLEKHG1, PLK2, PLOD1, PLP2, PLVAP, PLXDC1, PLXNA2, PLXNA3, PLXNB3, PLXND1, PMP22, POSTN, PPARG, PPP1R15A, PPP1R18, PPP1R9B, PPP2R5B, PRDM1, PRDM8, PREX1, PRKCE, PRKCH, PRND, PROS1, PRR16, PRR29, PRRX1, PRSS23, PTCHD4, PTGDR2, PTGER4, PTGIR, PTGS1, PTGS2, PTPRB, PTPRE, PTPRM, PTX3, PXDC1, QPCT, RAB27B, RAI1, RARB, RASGRP3, RASIP1, RASSF2, RBM24, RCSD1, RFTN1, RFTN2, RFX8, RGCC, RGS10, RGS3, RGS4, RHOB, RHOBTB3, RHOJ, RIN2, RIN3, RIPOR1, RNASE1, RNF144A, RNF152, RNF19A, ROBO4, RORA, RRAD, RUNX1, RUSC2, S100A6, S1PR1, S1PR3, SAMD9, SAMD9L, SAT1, SCARF1, SCHIP1, SEC16B, SEC31B, SEMA3C, SEMA5A, SEMA6D, SERPINE1, SFXN3, SGIP1, SGK3, SH2D3C, SH3BP5, SH3PXD2A, SH3RF3, SH3TC1, SHANK3, SHC2, SHE, SIAE, SIPA1L2, SIX1, SIX2, SLC16A3, SLC16A6, SLC1A4, SLC30A4, SLC40A1, SLC46A3, SLC6A1, SLFN11, SLFN5, SLITRK2, SMPD1, SMTN, SNAI2, SOX17, SOX18, SOX5, SOX7, SP140L, SP6, SPHK1, SPNS2, SPOCD1, SPON2, SPTA1, SPTBN5, SQOR, SRGN, SRPX2, SSC5D, ST8SIA4, STAB1, STARD13, STARD8, STC1, STING1, SULF2, SUSD6, SYNE1, SYNE3, SYNM, SYNPO, SYTL4, TACC1, TAL1, TAMALIN, TANC1, TBC1D3F, TBC1D9, TBX15, TBX18, TBX2, TBX3, TBX5, TBXA2R, TCEA3, TCIM, TCIRG1, TDRD10, TFPI, TFPI2, TGFB1, TGFB1I1, TGFB2, TGFB3, TGFBI, TGFBR2, TGM2, THBD, THBS3, THSD1, TICAM1, TIE1, TIMP1, TIMP3, TIPARP, TIPE1, TLR4, TM4SF1, TM4SF18, TMC8, TMEM204, TMEM235, TMEM255B, TNFAIP1, TNFAIP3, TNFRSF10D, TNFRSF14, TNFRSF19, TNFRSF1B, TNFRSF6B, TNFSF10, TNS1, TNS2, TOM1L2, TP53INP2, TRADD, TREM1, TRIM38, TRIM47, TRPA1, TRPV2, TSHZ1, TSPAN15, TSPAN18, TTLL3, TWIST1, TXNIP, UACA, UBA7, UBD, UCN2, VAMP5, VASH1, VCAM1, VEGFC, VIM, VSIR, VSTM4, VWF, WIPF1, WIPI1, WLS, WNT5A, WWTR1, YPEL2, ZBTB47, ZEB1, ZEB2, ZFHX3, ZFPM2, ZIC1, ZIC4, ZNF366, ZNF436, ZNF467, ZNF469, ZNF503, ZNF703

Column: mmc4.xlsx-DE_Lists-Unnamed_25
Genes (632): A2ML1, AASS, ACAP1, ACOXL, ACTN3, ADAMTS19, ADAMTS20, ADAMTS8, ADCY2, ADCY5, ADCY8, ADD2, ADGRG2, ADGRG5, ADGRV1, AIF1, AIF1L, ALPL, ANK3, ANKRD18A, ANKRD24, ANKRD34B, ANOS1, AP1M2, ARFGEF3, ARHGAP8, ARHGEF19, ART5, ASNS, ASPNAT, ASTN1, ATCAY, ATP1A3, AUNIP, B3GALT1, B3GALT5, B3GAT1, B3GNT7, B4GALNT4, BEND4, BEX1, BEX2, BEX5, BICDL1, BICDL2, BSPRY, BTBD17, C1orf116, C1orf226, C1orf94, C8orf44-SGK3, CA14, CACNA2D2, CACNG7, CADM3, CALB1, CALCR, CALN1, CAMKV, CAMSAP3, CAPN13, CAPN6, CARD11, CARMIL1, CBLC, CBS, CCDC141, CCDC88B, CCKBR, CCNB1IP1, CCNE1, CD177, CD24, CD74, CDC25A, CDC50B, CDCA7L, CDH1, CDH3, CDHR1, CDK18, CDS1, CECR2, CELF5, CELSR1, CENPU, CENPV, CERS4, CFAP95, CGN, CHGA, CHRDL1, CHRNB2, CHST13, CHST4, CHST8, CHST9, CKB, CKMT1A, CKMT1B, CKS1B, CLDN10, CLDN19, CLDN3, CLDN4, CLDN6, CNKSR1, CNKSR2, CNMD, CNTN1, CNTN2, CNTNAP2, COBL, COL26A1, COL2A1, COL9A1, COL9A3, CORO2A, CPNE9, CR2, CRABP1, CRB3, CRIP3, CRIPTO, CRLF1, CRYBG2, CRYGD, CRYM, CTCFL, CTH, CTNNA2, CTNND2, CTSH, CTSV, CUX2, CUZD1, CXADR, CYP26A1, DAB1, DCAF12L1, DCX, DDX25, DENND1C, DEPDC1B, DGKK, DHRS11, DLG2, DLGAP3, DLL3, DMKN, DNAAF4, DNMT3B, DPEP3, DPP10, DPP6, DPPA2, DPPA4, DPYSL5, DRAXIN, DSCC1, DSG2, DTNB, ECEL1, EDARADD, EDNRB, EEF1A2, EMX1, ENHO, ENPP5, EPB41L4B, EPCAM, EPHA1, EPHX2, EPHX3, ERBB2, ERBB3, ERCC6L, ERVMER34-1, ESPN, ESRP1, ESRP2, ESYT3, FAAH2, FABP7, FAM110C, FAM124A, FAM169A, FAM241B, FANCD2, FAT3, FBN3, FBXO2, FERMT1, FGF19, FGFBP3, FGFR2, FGFR3, FGFR4, FHDC1, FHIP1A, FOXA3, FOXD3, FOXH1, FOXJ1, FRAS1, FREM2, FZD5, FZD7, GABRA1, GABRA5, GABRB3, GABRQ, GAL, GAL3ST1, GAL3ST3, GALNT12, GALNT17, GARIN5A, GATM, GDAP1L1, GDF3, GDPD2, GINS1, GINS2, GLB1L2, GLB1L3, GLDC, GLS2, GLT1D1, GNAO1, GNG4, GOLGA6A, GPC3, GPC4, GPM6A, GPR160, GPR19, GPR27, GPR63, GPRIN2, GPT2, GPX3, GRB7, GRHL2, GRID2, GRIK3, GRIK5, GRIP1, GRK3, GRM4, GRPR, GRTP1, GYG2, HAPLN4, HAS3, HCN4, HELLS, HES3, HESX1, HHLA2, HLA-DOA, HLA-DRA, HMGA1, HMX2, HOMER2, HOOK1, HPCAL4, HPDL, HPN, HRH2, HRH3, HS3ST4, HTR1A, HTR3A, IDO1, IGFBPL1, IGLON5, IGSF1, IGSF21, IGSF9, IGSF9B, IL17RD, IL34, IMPA2, INAVA, INHBE, IQGAP2, IRX2, ITIH5, ITLN2, JADE1, JAKMIP2, JARID2, JPH3, JPH4, KAT7, KCNH2, KCNK12, KCNK5, KCNQ2, KDF1, KIF1A, KIF21A, KIF5A, KIF5C, KIRREL2, KLHDC7A, KLKB1, KLRG2, KNDC1, KREMEN2, KRTCAP3, L1TD1, LAD1, LARGE2, LCK, LCTL, LEFTY1, LEFTY2, LHFPL4, LIN28A, LIN28B, LMO3, LPAR3, LRAT, LRRN1, LRRN2, LRRTM4, LSR, MACC1, MAD2L2, MAGEA4, MAL2, MANEAL, MAP7, MAPK4, MARVELD2, MARVELD3, MAT1A, MATK, MATN4, MCM10, MCM2, MCM3, MCM5, MED12L, MEST, MPP2, MSH2, MSI1, MTARC1, MTHFD1, MX2, MYBL2, MYCN, MYH14, MYH2, MYO3A, NALF2, NANOG, NAP1L2, NAP1L3, NDUFC2-KCTD14, NELL2, NFASC, NKAIN1, NKX1-2, NLGN1, NLGN4X, NLRP2, NME1-NME2, NMRK2, NMU, NODAL, NOS1AP, NPM3, NPY1R, NQO2, NR6A1, NRXN1, NRXN2, NSG1, NT5M, NTS, NUP210, OCLN, OGDHL, OIP5, OLFM1, ORC1, OTX2, OVOL1, OVOL2, PACSIN1, PAH, PAIP2B, PAK1, PALM3, PARP1, PASK, PATJ, PCDH11X, PCK2, PCYT1B, PDPN, PDZD4, PGBD5, PHC1, PHF21B, PHGDH, PIF1, PIM2, PIMREG, PIP5K1B, PIPOX, PIWIL2, PKP2, PKP3, PLA2G3, PLCH1, PLEKHA7, PLEKHG4B, PLEKHG6, PLP1, PLPPR3, PLS1, PMEL, PNMA3, PODXL2, POLR3G, POU3F1, POU5F1, PPL, PPM1E, PPM1J, PPM1N, PPP1R17, PPP1R1A, PPP2R2B, PRDM14, PRELP, PRIM1, PRIMA1, PRKCB, PRKCG, PRKCQ, PRKCZ, PRODH, PROM1, PRSS16, PRSS8, PSAT1, PTPN5, PTPRZ1, PYGM, RAB11FIP4, RAB17, RAB25, RAB34, RAB39B, RAP1GAP2, RARRES2, RASAL1, RASGEF1A, RASL11B, RBFOX3, RBM47, RBPMS2, RCOR2, RGL3, RGMA, RHBDL3, RIC3, RIMS3, RIMS4, RMI2, RND2, RORB, RPA3, RPRM, RTKN2, RTN4R, RTP1, RYR1, RYR2, SACK1F, SACK1H, SALL2, SALL3, SALL4, SAPCD2, SBK1, SCG3, SCGB3A2, SCN4A, SCN5A, SCNN1A, SEC14L5, SELENOV, SEMA4D, SEMG1, SEPHS1, SEPTIN3, SFMBT1, SFN, SFRP2, SH2D3A, SH2D5, SH3GL3, SHANK2, SHISA3, SHISA6, SHISAL1, SHISAL2B, SIT1, SLAIN1, SLC16A1, SLC16A10, SLC1A6, SLC27A2, SLC27A6, SLC30A3, SLC34A2, SLC38A4, SLC52A3, SLC7A3, SLC7A5, SLC7A8, SLITRK1, SLITRK3, SMIM24, SMO, SMOC2, SMPDL3B, SNRPN, SNURF, SORL1, SOX15, SOX2, SOX3, SP8, SPIB, SPIN2A, SPINT1, SPINT2, SPMIP5, SPSB4, SPTBN2, SPTSSB, SSC4D, ST14, ST8SIA3, STK26, STOX2, SUSD3, SYNDIG1L, SYNE4, SYNGR3, SYT2, SYT4, SYT6, TAC3, TAFA5, TBL1Y, TC2N, TCEAL2, TCERG1L, TCL1B, TENT5B, TERF1, TERT, TESMIN, TET1, TEX15, TFCP2L1, TICRR, TJP3, TLCD1, TLCD3B, TMEM125, TMEM132B, TMEM151B, TMEM59L, TMEM97, TMPRSS2, TMSB15A, TNFRSF8, TNIK, TNNI3, TNNT1, TOM1L1, TOX, TPD52, TRDN, TRIM71, TRIML2, TRPM3, TSPAN33, TSPOAP1, TTYH1, TUBB2B, TUBB4A, TULP1, UCP2, UGT3A2, UNC5D, USP44, UTF1, VANGL2, VASH2, VIL1, VRTN, VSNL1, VWC2, VWDE, WFDC2, WFIKKN1, WIPF3, WNK2, YBX2, ZBTB8B, ZDHHC22, ZDHHC23, ZFP42, ZIC2, ZIC3, ZIC5, ZMAT4, ZNF589, ZNF649, ZNF90, ZSCAN10

Column: mmc4.xlsx-DE_Lists-H1-EC1-PC_cocultures_Overlapping_PEG_and_MATRIGEL_vs_H1_ES_cells
Genes (943): A2M, ABCA4, ABCA8, ABCC3, ABI3BP, ABLIM3, ACE, ACKR3, ACTA2, ACVRL1, ADAM12, ADAMTS14, ADAMTS4, ADAMTS9, ADAMTSL1, ADARB1, ADCY4, ADCY6, ADGRA2, ADGRF5, ADGRG1, ADGRL4, ADORA2A, AFAP1L1, AGFG2, AHNAK, AHNAK2, AHR, AHRR, AKR1C1, ALDH3B1, AMPD3, ANGPT2, ANGPTL2, ANGPTL4, ANKH, ANKRD1, ANKRD33, ANPEP, ANTXR2, ANXA1, ANXA2, ANXA2R, APBA1, APLN, APLNR, APOLD1, AQP1, AREG, ARHGAP18, ARHGAP24, ARHGAP25, ARHGAP29, ARHGAP31, ARHGAP6, ARHGDIB, ARHGEF15, ARHGEF17, ARHGEF28, ARHGEF3, ARHGEF37, ARID5B, ARRDC3, ARSA, ATG16L2, ATOSA, ATOSB, ATP10D, ATP2B4, ATXN1, B2M, BAALC, BAHCC1, BCL2, BCL3, BCL6, BCL6B, BDKRB1, BDKRB2, BGN, BHLHE40, BIRC3, BMP1, BMPR2, BNIP3, BTBD19, BTG1, BTG2, C11orf96, C1QTNF1, C1QTNF6, C2CD2L, C2CD4B, C7, CA12, CA2, CACNA1C, CACNB3, CALCRL, CALHM5, CAMK2N1, CAPN2, CARD8, CASP4, CASP7, CAV1, CAV2, CAVIN1, CAVIN2, CAVIN3, CBLN3, CCDC102B, CCDC3, CCDC68, CCDC80, CCDC92, CCDC9B, CCL2, CCL20, CCN4, CCNG2, CCRL2, CD109, CD248, CD300A, CD34, CD44, CD82, CD93, CD99, CDH11, CDH13, CDH5, CDH6, CDK19, CDKN1A, CDKN2A, CDKN2B, CDKN2D, CDYL2, CEBPD, CEMIP, CERCAM, CETP, CFB, CFH, CHD3, CHRNA1, CHST1, CHST15, CLCF1, CLDN11, CLDN5, CLEC11A, CLEC14A, CLEC1A, CLEC2B, CLEC3B, CLIP4, CMKLR1, CNRIP1, CNTNAP1, COL12A1, COL13A1, COL15A1, COL16A1, COL19A1, COL1A1, COL1A2, COL3A1, COL4A1, COL4A2, COL5A1, COL5A2, COL5A3, COL6A1, COL6A2, COL6A3, COL7A1, COL8A1, COLEC12, COMMD3, COMMD3-BMI1, COPZ2, CORO2B, COXFA4L2, COXFA4L3, CPA4, CPEB2, CPED1, CPM, CPNE5, CPQ, CREG2, CRIP2, CSF2RB, CSF3, CSGALNACT1, CSPG4, CST3, CTHRC1, CTIF, CTNND1, CTSB, CTSF, CTSK, CUBN, CXCL1, CXCL2, CXCL3, CXCL8, CXCR4, CYGB, CYP1A1, CYP1B1, DAB2, DCHS1, DCLK2, DCN, DDX60L, DENND3, DENND6B, DEPP1, DEPTOR, DGKD, DIO3, DIPK2B, DISC1, DLC1, DLL4, DMTN, DNAH1, DOCK10, DOCK4, DOCK6, DOCK8, DOCK9, DRP2, DUSP1, DUSP10, DUSP18, DUSP4, DYNLT3, DYSF, EBF1, EBI3, ECE1, ECM1, ECSCR, EDN1, EDNRA, EFEMP2, EFNA1, EFNB1, EFNB2, EGFL7, EGFLAM, EGFR, EGLN1, EHBP1L1, EHD2, ELF4, ELK3, EMCN, EMILIN1, EMP1, EMP3, ENG, ENPEP, EPAS1, EPHX4, EPS8, ERAP2, EREG, ERG, ESAM, ESM1, ETS1, EVA1B, EXOC3L1, EXOC3L2, EYA4, F2RL2, F2RL3, F3, FAM107B, FAM110D, FAM114A1, FAM124B, FAM167B, FAM219A, FAM241A, FAM43A, FAM89A, FANK1, FAP, FAS, FAT4, FBN1, FBRS, FBXL17, FBXO32, FCGRT, FCMR, FCN3, FER1L6, FERMT3, FILIP1L, FKBP9, FLI1, FLT1, FLT4, FN1, FOSB, FOSL1, FOSL2, FOXC1, FOXC2, FOXD1, FOXF1, FOXF2, FOXL1, FOXP2, FOXS1, FRMD4B, FSTL3, FURIN, FZD4, G0S2, GABRE, GALNT5, GASK1B, GATA2, GATA3, GATA4, GBE1, GBP1, GBP2, GBP3, GDF15, GEM, GGT5, GIMAP1, GIMAP1-GIMAP5, GIMAP4, GIMAP6, GIMAP8, GIPC3, GJA4, GLIPR1, GLIS1, GLIS3, GMFG, GNG11, GNG2, GOLGA7B, GOLGA8A, GPR162, GPR4, GPR85, GPRC5A, GPRIN3, GRAP, GREM1, GRK5, GSN, HAPLN1, HBEGF, HCLS1, HCN2, HECA, HECW2, HEG1, HES4, HEY1, HGF, HGSNAT, HHAT, HHEX, HIC1, HIVEP3, HLA-E, HLX, HOPX, HOXB2, HOXB3, HOXB4, HOXB5, HOXB6, HOXB7, HOXB8, HOXB9, HPCAL1, HPGD, HRH1, HSD11B1, HSF4, HSPB6, HSPG2, HTRA1, HTRA3, ICAM1, ICAM2, IDUA, IER3, IER5L, IFI16, IFI44, IGF2, IGFBP1, IGFBP3, IGFBP4, IGFBP5, IGFBP7, IGFN1, IKBIP, IL11, IL16, IL18R1, IL1A, IL1B, IL1R1, IL1RAP, IL32, IL3RA, IL4I1, IL6, IL6ST, ILDR2, INHBA, INHBB, INKA1, IRAK2, IRF2, ISG20, ISLR, ITGA1, ITGA10, ITGA11, ITGA2, ITGA3, ITGA5, ITGA8, ITGA9, ITGB3, ITGBL1, ITPKB, ITPRID2, ITPRIPL2, JAG2, JAK1, JAK2, JAK3, JCAD, JOSD2, JUN, JUNB, KANK3, KCNA5, KCNE4, KCNF1, KCNJ15, KCNJ2, KCNJ8, KDM6B, KIAA1549L, KIAA1755, KIF19, KIFAP3, KIFC3, KITLG, KL, KLF2, KLF4, KLF6, KLF9, KLHL5, KLHL6, KYNU, LACC1, LAMA4, LAMB1, LAMB3, LAPTM5, LBH, LCP2, LDLRAD2, LGALS1, LGALS3, LIF, LIMCH1, LIMS1, LIMS3, LIX1L, LMNA, LMO2, LOX, LOXL2, LPAR1, LPAR6, LPCAT2, LRATD1, LRRC17, LRRC32, LRRC70, LRRC8C, LRRN3, LTB, LTBP1, LTBP2, LTBP3, LUM, LURAP1L, LXN, LY6K, LYL1, LYST, LYVE1, MAF, MAFF, MAFK, MAMLD1, MAN1A1, MAP1A, MAP3K7CL, MAP3K8, MAPK11, MAST4, MBNL2, MCAM, ME3, MECOM, MEDAG, MEF2C, MEIS1, MEIS2, MFNG, MGLL, MICAL2, MICALL2, MICOS10-NBL1, MLKL, MLLT6, MMP1, MMP14, MMP3, MMRN1, MMRN2, MOB3A, MPP4, MRC1, MRC2, MSRB3, MSX1, MT2A, MTSS1, MTUS1, MVP, MXRA5, MYCT1, MYO18A, MYOF, MYZAP, NABP1, NBL1, NBPF10, NBPF14, NCOA7, NDRG1, NEDD4, NEDD9, NFIC, NFIX, NFKB1, NFKB2, NHERF2, NID1, NID2, NLRC3, NLRC5, NLRP1, NNMT, NOS3, NOSTRIN, NOTCH4, NOVA2, NOX4, NPAS2, NPDC1, NPR3, NPTX1, NR2F1, NR2F2, NR4A2, NR4A3, NRGN, NRN1, NRP1, NT5E, NTN4, NXPH4, OAF, OAS3, OIT3, OLAH, OPTN, OSMR, P4HA2, P4HA3, PAG1, PALMD, PAMR1, PAPPA, PARP10, PCDH12, PCDH17, PCDHGA10, PCDHGA12, PCDHGA7, PCDHGB5, PCDHGB6, PCDHGB7, PCDHGC3, PCSK6, PDE3A, PDE4C, PDE4D, PDE7B, PDE8A, PDE8B, PDGFB, PDGFRA, PDGFRB, PEAR1, PECAM1, PFKFB4, PGF, PHC2, PHLDA1, PHLDA2, PIK3CG, PITPNM2, PKD1L1, PKNOX2, PLA2R1, PLAGL1, PLAT, PLAU, PLCB2, PLCL1, PLD1, PLEK2, PLEKHG1, PLK2, PLOD1, PLP2, PLVAP, PLXDC1, PLXNA2, PLXNA3, PLXNB3, PLXND1, PMP22, PNRC1, POPDC1, PPARG, PPFIA4, PPP1R15A, PPP1R18, PPP1R9B, PPP2R5B, PPP3CC, PRDM1, PRDM8, PREX1, PRG4, PRKCE, PRKCH, PRND, PROS1, PRR16, PRR29, PRR5L, PRRX1, PRSS23, PTCHD4, PTGDR2, PTGER4, PTGES, PTGFR, PTGR3, PTGS1, PTGS2, PTP4A3, PTPRB, PTPRE, PTPRM, PTX3, PXDC1, QPCT, RAB27B, RAC2, RAI1, RAMP2, RARB, RASGRP3, RASIP1, RASSF2, RBM24, RCSD1, RFTN2, RFX8, RGCC, RGL1, RGS10, RGS20, RGS3, RGS4, RHOB, RHOBTB3, RHOJ, RIN2, RIN3, RIPOR1, RIPOR3, RNASE1, RNASE4, RNF144A, RNF152, RNF19A, ROBO4, RORA, RPS10-NUDT3, RPS6KA3, RRAD, RUNX1, RUSC2, S100A3, S100A6, S1PR1, S1PR3, SAMD9, SAMD9L, SAT1, SCARF1, SCG2, SCHIP1, SEC14L1, SEC14L2, SEC31B, SEMA3C, SEMA5A, SEMA6D, SERPINA3, SERPINB2, SERPINB8, SERPINE1, SETD7, SFXN3, SGIP1, SGK3, SH2D3C, SH3BP5, SH3PXD2A, SH3RF3, SH3TC1, SHANK3, SHC2, SHE, SIAE, SIK1, SIPA1L2, SIX1, SIX2, SLC12A2, SLC16A3, SLC16A6, SLC1A4, SLC22A4, SLC40A1, SLC46A3, SLC6A1, SLC6A12, SLFN11, SLFN5, SLITRK2, SMAD3, SMAD6, SMOC1, SMOX, SMPD1, SMPDL3A, SMTN, SNAI2, SNED1, SNRK, SOX17, SOX18, SOX5, SOX7, SP140L, SP6, SPATA18, SPHK1, SPNS2, SPOCD1, SPON2, SPTA1, SPTBN5, SQOR, SRGN, SRPX2, SSC5D, ST8SIA4, STAB1, STARD13, STARD8, STC1, STING1, STS, STX11, SULF2, SULT1C4, SUSD6, SVIL, SYNE1, SYNE3, SYNM, SYNPO, SYTL4, TACC1, TAL1, TAMALIN, TANC1, TANC2, TBC1D3F, TBC1D9, TBX15, TBX18, TBX2, TBX3, TBXA2R, TCAF2, TCEA3, TCIM, TCIRG1, TDRD10, TENM4, TF, TFPI, TFPI2, TGFB1, TGFB1I1, TGFB2, TGFB3, TGFBI, TGFBR2, TGM2, THBD, THBS3, THSD1, TICAM1, TICAM2, TIE1, TIMP1, TIMP3, TIPARP, TIPE1, TLR4, TLR6, TM4SF1, TM4SF18, TMC8, TMEM158, TMEM204, TMEM217, TMEM235, TMEM255B, TMEM74B, TMOD2, TNFAIP1, TNFAIP2, TNFAIP3, TNFRSF10D, TNFRSF14, TNFRSF19, TNFRSF1B, TNFRSF6B, TNFSF10, TNFSF4, TNS1, TNS2, TOM1L2, TP53I11, TP53INP2, TRADD, TREM1, TRIM38, TRIM47, TRPV2, TSHZ1, TSPAN15, TSPAN18, TTLL3, TWIST1, TXNIP, UACA, UAP1L1, UBA7, UBD, UBE2J1, UCN2, VAMP5, VASH1, VCAM1, VEGFC, VIM, VSIG2, VSIR, VSTM4, VWF, WIPF1, WIPI1, WLS, WNK4, WNT5A, WWTR1, YPEL2, ZEB1, ZEB2, ZFHX3, ZFPM2, ZIC1, ZIC4, ZMAT3, ZNF366, ZNF436, ZNF467, ZNF469, ZNF503, ZNF703, ZNF862, ZP1
